Paper: PMC9007103
Source: Rummagene, which extracts columns of genes from supplementary tables. Genes are given as human symbols even where the study used another organism, and not in the table's order.

Column: med-2022-0473.nxml--Gene_symbol
Caption: The most upregulated and downregulated genes are reported in **Tables 2**  The most up-regulated and down-regulated mRNALMO7TMEM200CC22orf39LHX5CRNNSPRR3WI2-2373I1.2ENST00000442466TBR1AAK1ITGA8RPS4Y2BRWD3FLRT2FOXP2SCARA5PTAR1P2RY14SLC31A1DDX3Y
Genes (18): SPRR3 LHX5 ITGA8 PTAR1 BRWD3 DDX3Y RPS4Y2 P2RY14 SLC31A1 AAK1 C22orf39 TBR1 LMO7 FLRT2 FOXP2 CRNN TMEM200C SCARA5
